Gene lists read by software from the paper's tables and supplementary files (Rummagene). Names were converted to human gene symbols, whatever the organism studied; row order is not kept.

Genes (60): AANAT, ADCY1, ADIPOQ, AGRP, ASS1, ATF5, ATOH7, BHLHE40, BMAL1, BMAL2, CDK4, CLDN4, CLOCK, CREB1, CRY1, CRY2, DBP, DDC, DYRK1A, EGFR, EGR3, EP300, F7, GSK3B, HEBP1, HNRNPR, HS3ST2, HTR7, ID2, IMPDH2, JUN, JUND, KLF10, KLF9, LEP, METTL3, MTNR1A, MTTP, NDUFA9, NFIL3, NONO, NOS2, NR0B2, NRIP1, NTRK1, NTRK2, PER1, PER2, PROKR2, PROX1, RBM4B, RPE65, SETX, SLC6A4, SREBF1, THRAP3, TIMELESS, TOP1, TPH2, TYMS
Column: 42003_2022_3722_MOESM11_ESM.xlsx-Circadian_Rhythm-Gene_symbol
Caption: closer in the protein-protein interaction network (P = 0.011 and 0.020, respectively, Supplementary Data **9**)  Supplementary Data 9

Genes (409): ACE2, ADAR, ADARB1, AGTR1, AICDA, ANO6, ANPEP, APCS, APOBEC3A, APOBEC3B, APOBEC3C, APOBEC3D, APOBEC3F, APOBEC3G, APOBEC3H, APOE, ARL8B, ATG16L1, ATG16L2, ATG5, ATG7, AVP, AVPR1B, AXL, BANF1, BCL2, BCL2L1, BICD1, BSG, BST2, BTBD17, CALCOCO2, CANX, CAV1, CAV2, CCL1, CCL2, CCL3, CCL4, CCL5, CCL8, CCNK, CCNT1, CCNT2, CCR5, CD209, CD28, CD4, CD46, CD55, CD74, CD80, CD81, CD86, CDC42, CDHR3, CDK1, CFL1, CHD1, CHMP1A, CHMP1B, CHMP2A, CHMP2B, CHMP3, CHMP4A, CHMP4B, CHMP4C, CHMP5, CHMP6, CHMP7, CIITA, CLDN1, CLDN6, CLDN9, CLEC4G, CLEC4M, CLEC5A, CNOT7, CR1, CR2, CRP, CSDE1, CTBP1, CTBP2, CTDP1, CTSB, CTSL, CXADR, CXCL8, CXCR4, CXCR6, DAG1, DDB1, DDX3X, DDX5, DDX6, DEK, DENR, DHX9, DPP4, DYNLT1, EDEM2, EEA1, EFNB2, EFNB3, EGFR, EIF2AK2, EIF2AK4, EIF2D, EIF3A, EIF3B, EIF3D, EIF3F, EIF3G, EIF3L, EP300, EPHA2, EPS15, F11R, FAM111A, FBXL2, FCN1, FCN3, FKBP6, FMR1, FURIN, FUT8, GALNT1, GAS6, GFI1, GPR15, GRK2, GSK3B, GSN, GTF2B, GYPA, HACD3, HAVCR1, HCFC1, HCFC2, HDAC1, HEXIM1, HLA-DRB1, HMGA2, HPN, HS3ST5, HSP90AB1, HSPA1A, HSPA1B, HSPA8, HTATSF1, HTR2A, HYAL1, HYAL2, HYAL3, ICAM1, IDE, IFI16, IFI27, IFIH1, IFIT1, IFIT5, IFITM1, IFITM2, IFITM3, IFNA2, IFNB1, IFNL3, IGF2R, ILF3, INPP5K, INSR, IRF7, ISG15, ISG20, IST1, ITCH, ITGA2, ITGA5, ITGAV, ITGB1, ITGB3, ITGB5, ITGB6, ITGB7, JUN, KPNA2, KPNA3, KPNA6, LAMP1, LAMP3, LAMTOR5, LARP1, LARP7, LDLR, LEF1, LGALS1, LGALS9, LIG4, LRRC15, LRSAM1, LTF, LY6E, MAN1B1, MAN2A1, MAVS, MBL2, MCTS1, MDFIC, MGAT1, MGAT2, MGAT4A, MGAT4B, MGAT4C, MGAT5, MID2, MITD1, MOG, MOGS, MON1B, MORC2, MPHOSPH8, MRC1, MVB12A, MVB12B, MX1, N4BP1, NCAM1, NECTIN1, NECTIN2, NECTIN4, NEDD4, NFIA, NMT2, NOTCH1, NPC1, NR5A2, NRP1, NUCKS1, NUP153, OAS1, OAS2, OAS3, OASL, P4HB, PABPC1, PARD6A, PARP10, PARP16, PARP9, PC, PCBP1, PCBP2, PCSK5, PDCD6IP, PDE12, PHB1, PHB2, PI4KA, PIK3C2G, PIKFYVE, PKN2, PLSCR1, PML, POU2F3, PPARA, PPIA, PPIB, PPID, PPIE, PPIH, PRKN, PROX1, PSMC3, PTBP1, PTX3, PVR, RAB1A, RAB1B, RAB29, RAB43, RAB5A, RAB7A, RAD23A, RAN, RCC1, RESF1, REST, RNASEL, ROCK2, RPSA, RRAGA, RRP1B, RSAD2, RSF1, RXRA, SCARB1, SCARB2, SELPLG, SERPINB3, SETDB1, SHFL, SIGLEC1, SIVA1, SLAMF1, SLC10A1, SLC1A5, SLC20A2, SLC3A2, SLC52A1, SLC52A2, SLPI, SMARCA4, SMARCB1, SMPD1, SNF8, SNW1, SNX3, SP1, SPCS1, SPCS3, SRPK1, SRPK2, SSB, ST3GAL1, ST3GAL2, ST3GAL3, ST3GAL4, ST6GAL1, ST6GALNAC2, ST6GALNAC3, ST6GALNAC4, STAT1, STAU1, STOM, TAF11, TARBP2, TARDBP, TASOR, TBC1D20, TFAP4, TFRC, TMEM250, TMEM39A, TMPRSS2, TMPRSS4, TNF, TNFRSF14, TNFRSF4, TNIP1, TOP2A, TOP2B, TP53, TPCN1, TPCN2, TRIM10, TRIM11, TRIM13, TRIM14, TRIM15, TRIM21, TRIM22, TRIM25, TRIM26, TRIM27, TRIM28, TRIM31, TRIM32, TRIM34, TRIM35, TRIM38, TRIM5, TRIM59, TRIM6, TRIM62, TRIM68, TRIM8, TRIML1, TRIML2, TSG101, TYRO3, UBP1, USF1, USF2, USP6NL, UVRAG, VAMP8, VAPA, VAPB, VCP, VPS18, VPS28, VPS37A, VPS37B, VPS37C, VPS37D, VPS4A, VPS4B, VTA1, WWP1, WWP2, XPR1, YTHDC2, ZBED1, ZC3H12A, ZC3HAV1, ZFP36, ZNF502, ZNF639
Column: 42003_2022_3722_MOESM11_ESM.xlsx-Viral_Process-Gene_symbol
Caption: closer in the protein-protein interaction network (P = 0.011 and 0.020, respectively, Supplementary Data **9**)  Supplementary Data 9

Genes (1661): A2M, ABCC9, ABCF3, ABL1, ACKR2, ACKR3, ACKR4, ACOD1, ACP5, ACTG1, ACTR2, ACTR3, ADA, ADAM15, ADAM17, ADAM8, ADAMDEC1, ADAMTS13, ADAMTS5, ADAR, ADARB1, ADCY7, ADCYAP1, ADGRB1, ADGRE1, ADGRE2, ADGRE5, AGBL4, AGBL5, AGER, AHCY, AHR, AICDA, AIF1, AIM2, AIMP1, AIRE, AKAP1, AKAP8, AKIRIN2, ALCAM, ALOX15, ALOX5, ALPK1, AMBP, ANG, ANKHD1, ANKRD17, ANXA1, ANXA3, AP1G1, AP3B1, APBB1IP, APCS, APLN, APOA4, APOBEC1, APOBEC3A, APOBEC3B, APOBEC3C, APOBEC3D, APOBEC3F, APOBEC3G, APOBEC3H, APOE, APOL1, APP, APPL1, APPL2, AQP1, AQP4, ARG1, ARG2, ARHGEF2, ARID5A, ARL8B, ARMC5, ARRB2, ASS1, ATAD3A, ATG16L1, ATG7, ATP6V0A2, ATP7A, AXL, AZGP1, AZU1, B2M, BACH2, BAG6, BANK1, BATF, BATF2, BAX, BCAR1, BCL10, BCL2, BCL2L1, BCL3, BCL6, BCL6B, BECN1, BIRC2, BIRC3, BLK, BLNK, BMI1, BMP6, BMPR1A, BMX, BNIP3, BNIP3L, BPI, BPIFA1, BPIFA2, BPIFB1, BPIFB3, BST1, BST2, BTK, BTLA, BTN1A1, BTN2A1, BTN2A2, BTN3A1, BTN3A2, BTN3A3, BTNL2, BTNL3, BTNL8, BTNL9, C1QA, C1QB, C1QBP, C1QC, C1R, C1RL, C1S, C2, C3, C3AR1, C4A, C4B, C4BPA, C4BPB, C5, C5AR1, C5AR2, C6, C7, C8A, C8B, C8G, C9, CACNB3, CACTIN, CADM1, CALCOCO2, CAMK4, CAMP, CARD11, CARD8, CARD9, CASP1, CASP4, CASP8, CAV1, CBL, CBLB, CCDC88B, CCL1, CCL11, CCL13, CCL14, CCL15, CCL16, CCL17, CCL18, CCL19, CCL2, CCL20, CCL21, CCL22, CCL23, CCL24, CCL25, CCL26, CCL27, CCL28, CCL3, CCL3L1, CCL4, CCL4L1, CCL5, CCL7, CCL8, CCR1, CCR10, CCR2, CCR3, CCR4, CCR5, CCR6, CCR7, CCR8, CCR9, CCRL2, CD14, CD160, CD164, CD177, CD180, CD19, CD1A, CD1B, CD1C, CD1D, CD1E, CD200, CD200R1, CD207, CD209, CD22, CD226, CD24, CD244, CD247, CD27, CD274, CD276, CD28, CD300A, CD300LF, CD33, CD36, CD38, CD3D, CD3E, CD3G, CD4, CD40, CD40LG, CD46, CD47, CD48, CD55, CD58, CD59, CD5L, CD6, CD68, CD7, CD70, CD74, CD79A, CD79B, CD80, CD81, CD83, CD84, CD86, CD8A, CD8B, CD8B2, CD96, CDC37, CDC42, CDC42EP2, CDC42EP4, CDH17, CEACAM1, CEACAM8, CEBPB, CEBPE, CEBPG, CERT1, CFB, CFD, CFH, CFHR1, CFHR2, CFHR5, CFI, CFP, CGAS, CHGA, CHID1, CHIT1, CHST4, CHUK, CIITA, CITED1, CLC, CLCF1, CLDN1, CLEC10A, CLEC12B, CLEC2A, CLEC4A, CLEC4C, CLEC4D, CLEC4E, CLEC4G, CLEC4M, CLEC5A, CLEC6A, CLEC7A, CLNK, CLPB, CLU, CMKLR1, CMTM3, CNIH1, CNOT7, CNPY3, CNR1, CNR2, COCH, COL3A1, COLEC11, COLEC12, CORO1A, COTL1, CPLX2, CR1, CR1L, CR2, CRACR2A, CRCP, CREBBP, CRHR1, CRIP1, CRIPTO, CRISP3, CRK, CRKL, CRP, CRTAM, CSF1, CSF1R, CSF2, CSF3, CSK, CST11, CST7, CST9, CST9L, CTLA4, CTSC, CTSG, CTSH, CTSK, CTSL, CTSS, CTSV, CTSW, CX3CL1, CX3CR1, CXCL1, CXCL10, CXCL11, CXCL12, CXCL13, CXCL14, CXCL16, CXCL2, CXCL3, CXCL5, CXCL6, CXCL8, CXCL9, CXCR1, CXCR2, CXCR3, CXCR4, CXCR5, CXCR6, CYBA, CYBB, CYBC1, CYLD, CYP11B1, CYP27B1, CYRIB, CYSLTR1, CYSLTR2, DAB2IP, DAPK1, DAPK3, DBNL, DCD, DCLRE1C, DCST1, DDIT4, DDX1, DDX17, DDX21, DDX3X, DDX60, DEFA1, DEFA3, DEFA4, DEFA5, DEFA6, DEFB1, DEFB103A, DEFB104A, DEFB105A, DEFB106A, DEFB107A, DEFB108B, DEFB109B, DEFB110, DEFB112, DEFB113, DEFB114, DEFB115, DEFB116, DEFB118, DEFB119, DEFB121, DEFB123, DEFB124, DEFB125, DEFB126, DEFB127, DEFB128, DEFB129, DEFB130A, DEFB130B, DEFB131A, DEFB131B, DEFB132, DEFB134, DEFB135, DEFB136, DEFB4A, DENND1B, DGKZ, DHX36, DHX58, DHX9, DLL1, DMBT1, DNAJC3, DNASE1, DNASE1L3, DNASE2, DOCK10, DOCK11, DOCK2, DPP8, DRD2, DROSHA, DTX3L, DUSP10, DUSP3, DYSF, EBI3, ECM1, ECSIT, EDA, EDN1, EIF2AK2, EIF2AK4, EIF2B1, EIF2B2, EIF2B3, EIF2B4, EIF2B5, ELANE, ELF4, ELMOD2, EMP2, ENDOU, ENPP1, ENPP2, ENPP3, ENTPD7, EOMES, EP300, EPG5, EPHA2, EPPIN, EPRS1, EPX, ERAP1, ERAP2, ERBIN, ERCC1, EREG, ERMAP, ESR1, ETS1, EXO1, EXOC1, EXOSC3, EXOSC4, EXOSC5, EXOSC6, EXOSC9, EXT1, EZR, F12, F2, F2RL1, FADD, FAM3A, FAS, FASLG, FBXO38, FBXO9, FCAMR, FCAR, FCER1A, FCER1G, FCER2, FCGR1A, FCGR2A, FCGR2B, FCGR2C, FCGR3A, FCGR3B, FCGRT, FCN1, FCN2, FCN3, FCRL3, FCRL4, FCRLB, FER, FER1L5, FERRY3, FES, FFAR2, FFAR3, FGA, FGB, FGL1, FGL2, FGR, FKBP1A, FLNB, FLOT1, FLOT2, FOXF1, FOXJ1, FOXP1, FOXP3, FPR1, FPR2, FPR3, FRK, FTH1, FURIN, FUT7, FYB1, FYB2, FYN, FZD5, G3BP1, G3BP2, GAB2, GALP, GAPDH, GAPT, GATA2, GATA3, GATA6, GBF1, GBP1, GBP2, GBP3, GBP4, GBP5, GBP6, GBP7, GCH1, GCSAM, GCSAML, GEM, GFI1, GNL1, GNLY, GP2, GPAM, GPATCH3, GPER1, GPI, GPLD1, GPR108, GPR151, GPR183, GPR32, GPR33, GPR65, GPS2, GPX1, GRAMD4, GRN, GSDMA, GSDMB, GSDMC, GSDMD, GTPBP1, GZMA, GZMB, GZMM, H2BC10, H2BC11, H2BC12, H2BC12L, H2BC21, HAMP, HAVCR2, HCK, HCST, HERC5, HEXIM1, HFE, HHLA2, HK1, HLA-A, HLA-B, HLA-C, HLA-DMA, HLA-DMB, HLA-DOA, HLA-DOB, HLA-DPA1, HLA-DPB1, HLA-DQA1, HLA-DQA2, HLA-DQB1, HLA-DQB2, HLA-DRA, HLA-DRB1, HLA-DRB3, HLA-DRB4, HLA-DRB5, HLA-E, HLA-F, HLA-G, HLX, HMCES, HMGB1, HMGB2, HMGB3, HMGN2, HMHB1, HMOX1, HMSD, HP, HPRT1, HPX, HRAS, HRG, HRH2, HSP90AA1, HSP90AB1, HSPA1A, HSPA1B, HSPD1, HTN1, HTN3, HTRA1, HYAL2, ICAM1, ICOS, ICOSLG, IFI16, IFI27, IFI35, IFI44, IFI44L, IFI6, IFIH1, IFIT1, IFIT1B, IFIT2, IFIT3, IFIT5, IFITM1, IFITM2, IFITM3, IFNA1, IFNA10, IFNA14, IFNA16, IFNA17, IFNA2, IFNA21, IFNA4, IFNA5, IFNA6, IFNA7, IFNA8, IFNAR1, IFNAR2, IFNB1, IFNE, IFNG, IFNGR1, IFNGR2, IFNK, IFNL1, IFNL2, IFNL3, IFNL4, IFNLR1, IFNW1, IFT54, IGF1R, IGL, IGLL1, IGLL5, IGSF6, IKBKB, IKBKE, IKBKG, IL10, IL10RB, IL12A, IL12B, IL12RB1, IL13, IL13RA2, IL15, IL16, IL17A, IL17B, IL17F, IL17RA, IL18, IL18BP, IL18R1, IL18RAP, IL19, IL1A, IL1B, IL1R1, IL1R2, IL1RAP, IL1RN, IL2, IL20RB, IL21, IL22RA1, IL23A, IL23R, IL25, IL27, IL27RA, IL2RA, IL2RG, IL3, IL31RA, IL32, IL33R, IL34, IL36A, IL36B, IL36G, IL36R, IL36RN, IL37, IL38, IL4, IL40, IL4I1, IL4R, IL5, IL5RA, IL6, IL6R, IL6ST, IL7, IL7R, IL9, ILF3, ILRUN, INAVA, INPP5D, INS, IPO7, IRAK1, IRAK1BP1, IRAK2, IRAK3, IRAK4, IRF1, IRF2, IRF3, IRF4, IRF5, IRF7, IRF8, IRF9, IRGM, ISG15, ISG20, ITCH, ITFG2, ITGAD, ITGAL, ITGAM, ITGAX, ITGB2, ITGB6, ITGB8, ITK, ITM2A, JAG1, JAGN1, JAK1, JAK2, JAK3, JAM3, JCHAIN, KARS1, KCNJ8, KCNN4, KDM5D, KDM6B, KHDRBS1, KIF5B, KIR2DL1, KIR2DL3, KIR2DL4, KIR2DS1, KIR2DS2, KIR2DS5, KIR3DL1, KIR3DS1, KIT, KLHL6, KLK3, KLK5, KLK7, KLRC1, KLRC2, KLRD1, KLRF2, KLRG1, KLRK1, KMT5B, KMT5C, KRT1, KRT16, KRT6A, KYNU, LACC1, LACRT, LAG3, LAIR1, LALBA, LAMP1, LAMP3, LAPTM5, LAT, LAT2, LAX1, LBP, LCE3A, LCE3B, LCE3C, LCK, LCN2, LCP1, LCP2, LEAP2, LEF1, LEP, LFNG, LGALS1, LGALS3, LGALS8, LGALS9, LGR4, LIF, LIG4, LILRA1, LILRA2, LILRA3, LILRA4, LILRA5, LILRA6, LILRB1, LILRB2, LILRB3, LILRB4, LILRB5, LIME1, LIMK1, LOC102723407, LOC102723996, LOC102724971, LOXL3, LPO, LPXN, LRP1, LRP8, LRRC14, LRRC19, LSM14A, LST1, LTA, LTB, LTB4R, LTBR, LTF, LY75, LY86, LY9, LY96, LYAR, LYG1, LYG2, LYN, LYPD8, LYST, LYZ, LYZL4, LYZL6, MAD2L2, MADCAM1, MALT1, MAP2K4, MAP2K6, MAP2K7, MAP3K1, MAP3K14, MAP3K5, MAP3K7, MAP4K2, MAPK1, MAPK10, MAPK14, MAPK8, MAPK9, MAPKAPK2, MAPKAPK3, MAPKBP1, MARCHF1, MARCHF8, MARCO, MASP1, MASP2, MATR3, MAVS, MBL2, MBP, MCOLN1, MCOLN2, MDK, MED1, MEF2C, MEFV, METTL3, MFAP4, MFHAS1, MFNG, MICA, MICB, MID2, MIF, MILR1, MLH1, MLKL, MMP12, MNDA, MOG, MOV10, MPEG1, MPO, MR1, MRC1, MRGPRX2, MS4A1, MS4A2, MSH2, MSH6, MSRB1, MST1R, MTOR, MUC7, MUL1, MX1, MX2, MYB, MYD88, MYL11, MYO1C, MYO1G, N4BP1, NAIP, NBN, NCBP3, NCF1, NCF2, NCKAP1L, NCOR2, NCR1, NCR3, NDFIP1, NDUFAF4, NECTIN1, NECTIN2, NFAM1, NFATC2, NFIL3, NFILZ, NFKB2, NFKBIA, NFKBID, NFKBIL1, NFKBIZ, NINJ1, NKX2-3, NLRC3, NLRC4, NLRC5, NLRP1, NLRP10, NLRP2, NLRP2B, NLRP3, NLRP6, NLRP9, NLRX1, NMI, NOD1, NOD2, NONO, NOP53, NOS2, NOTCH1, NOTCH2, NPLOC4, NPPA, NPY5R, NR1D1, NR1H2, NR1H3, NR1H4, NR4A3, NRROS, NSD2, NT5C3A, NUB1, OAS1, OAS2, OAS3, OASL, OPRD1, OPRK1, OPRM1, OPTN, ORAI1, OSM, OTOP1, OTUB1, OTUD4, OTUD7B, OTULIN, PADI4, PAG1, PAK1, PAK2, PAK3, PARK7, PARP14, PARP3, PARP9, PAWR, PAX5, PAXIP1, PCBP2, PCK1, PDCD1, PDCD1LG2, PDE12, PDE4B, PDE4D, PDPK1, PELI1, PF4, PF4V1, PGC, PGLYRP1, PGLYRP2, PGLYRP3, PGLYRP4, PHB1, PHB2, PHPT1, PI3, PI4K2A, PIANP, PIGR, PIK3AP1, PIK3CA, PIK3CD, PIK3CG, PIK3R6, PJA2, PKHD1L1, PKN1, PLA2G10, PLA2G1B, PLA2G2A, PLA2G2D, PLA2G2F, PLA2G3, PLA2G4A, PLA2G5, PLA2G6, PLAC8, PLCG1, PLCG2, PLCL2, PLD2, PLD4, PLEC, PLEKHA1, PLEKHM2, PLK2, PLPP4, PLSCR1, PMAIP1, PML, PNMA1, PNP, POLR3A, POLR3B, POLR3C, POLR3D, POLR3E, POLR3F, POLR3G, POLR3H, POLR3K, POU2AF1, POU2F2, PPARG, PPBP, PPM1B, PPP1R11, PPP1R14B, PPP2R3C, PPP3CB, PPP6C, PQBP1, PRAM1, PRB3, PRDM1, PRDX1, PRELID1, PRF1, PRG2, PRG3, PRG4, PRKCB, PRKCD, PRKCE, PRKCH, PRKCQ, PRKCZ, PRKD1, PRKD2, PRKDC, PRKRA, PRNP, PRR7, PRSS2, PRSS3, PRTN3, PSEN1, PSMB10, PSMB4, PSPC1, PSTPIP1, PTAFR, PTGDR, PTGDR2, PTGDS, PTGER4, PTK2, PTK2B, PTK6, PTPN1, PTPN11, PTPN2, PTPN22, PTPN6, PTPRC, PTPRD, PTPRJ, PTPRS, PTX3, PUM1, PUM2, PVR, PVRIG, PXDN, PYCARD, PYDC1, PYDC2, PYDC5, PYHIN1, RAB11FIP2, RAB14, RAB17, RAB1A, RAB20, RAB27A, RAB29, RAB43, RAB7B, RAC2, RAET1E, RAET1G, RAET1L, RAG1, RAG2, RAP1A, RAP1GAP, RAP1GAP2, RAPGEF3, RAPGEF4, RARA, RARRES2, RASGRP1, RBCK1, RBM14, RBPJ, RC3H1, RC3H2, REG1A, REG1B, REG3A, REG3G, REL, RELA, RELB, RFTN1, RFX1, RGCC, RGS1, RHBDF2, RIF1, RIGI, RIOK3, RIPK2, RIPK3, RNASE1, RNASE2, RNASE3, RNASE6, RNASE7, RNASE8, RNASEL, RNASET2, RNF125, RNF135, RNF166, RNF168, RNF187, RNF19B, RNF216, RNF26, RNF31, RNF39, RNF8, ROMO1, RORA, RORC, RPL13A, RPL30, RPL39, RPS19, RPS3, RPS6, RPS6KA3, RSAD2, RTN4, RTP4, S100A12, S100A13, S100A14, S100A7, S100A8, S100A9, S1PR4, SAMHD1, SAMSN1, SARM1, SASH3, SBNO2, SCAP, SCARA3, SCIMP, SCNN1B, SDHAF4, SEC14L1, SEC61A1, SECTM1, SEH1L, SELENOK, SELENOS, SELP, SEMA3C, SEMA4A, SEMA4D, SEMA7A, SEMG1, SEMG2, SERINC3, SERINC5, SERPINB4, SERPINB9, SERPINC1, SERPINE1, SERPING1, SETD2, SFPQ, SFTPD, SH2B2, SH2D1A, SH2D1B, SHC1, SHFL, SHLD1, SHLD2, SHLD3, SHMT2, SIGLEC10, SIGLEC16, SIN3A, SIPA1, SIRPA, SIRT1, SIRT2, SIT1, SKAP1, SKP2, SLA, SLA2, SLAMF1, SLAMF6, SLAMF7, SLAMF8, SLAMF9, SLC11A1, SLC15A2, SLC15A3, SLC15A4, SLC22A13, SLC26A6, SLC30A8, SLC39A10, SLC46A2, SLFN11, SLFN13, SLPI, SMAD3, SMAD6, SMAD7, SMPD1, SMPDL3B, SNAP23, SNCA, SNX4, SOCS1, SOCS5, SOS1, SP100, SP2, SPAG11A, SPAG11B, SPG21, SPHK2, SPI1, SPINK5, SPN, SPNS2, SPON2, SPPL2A, SPPL2B, SPPL3, SRC, SRMS, SRPK1, SRPK2, SSC5D, ST3GAL1, ST6GAL1, STAB1, STAB2, STAP1, STAR, STAT1, STAT2, STAT3, STAT5B, STAT6, STATH, STING1, STK11, STMP1, STOML2, STX4, STX7, STX8, STXBP1, STXBP2, STXBP3, STXBP4, STYK1, SUCNR1, SUPT6H, SUSD4, SWAP70, SYK, SYNCRIP, SYT11, TAP1, TAP2, TAPBP, TARBP2, TARM1, TASL, TBK1, TBKBP1, TBX21, TCF12, TCF7, TCIM, TCIRG1, TEC, TENM1, TESPA1, TF, TFE3, TFEB, TFRC, TGFB1, TGFB2, TGFBR3, THBS1, THEMIS, THEMIS2, THOC1, THY1, TICAM1, TICAM2, TIFA, TIPE2, TIRAP, TKFC, TLR1, TLR10, TLR2, TLR3, TLR4, TLR5, TLR6, TLR7, TLR8, TLR9, TMEM106A, TMEM98, TMF1, TMIGD2, TNF, TNFAIP1, TNFAIP3, TNFRSF11A, TNFRSF13B, TNFRSF13C, TNFRSF14, TNFRSF17, TNFRSF1A, TNFRSF1B, TNFRSF21, TNFRSF4, TNFSF10, TNFSF11, TNFSF12, TNFSF13, TNFSF13B, TNFSF14, TNFSF15, TNFSF18, TNFSF4, TNFSF8, TNFSF9, TNIP1, TNIP2, TNIP3, TNK1, TNK2, TOLLIP, TOMM70, TP53, TP53BP1, TRA, TRAF2, TRAF3, TRAF3IP2, TRAF6, TRAFD1, TRAT1, TRB, TREM1, TREM2, TREML1, TREML4, TREX1, TRIL, TRIM10, TRIM11, TRIM13, TRIM14, TRIM15, TRIM17, TRIM21, TRIM22, TRIM23, TRIM25, TRIM26, TRIM27, TRIM28, TRIM29, TRIM31, TRIM32, TRIM34, TRIM35, TRIM38, TRIM39, TRIM4, TRIM40, TRIM43, TRIM43B, TRIM44, TRIM48, TRIM49, TRIM49B, TRIM49C, TRIM49D1, TRIM5, TRIM51, TRIM51G, TRIM52, TRIM55, TRIM56, TRIM58, TRIM59, TRIM6, TRIM60, TRIM61, TRIM62, TRIM64, TRIM64B, TRIM64C, TRIM68, TRIM75, TRIM77, TRIM8, TRIML1, TRIML2, TRPM4, TSC1, TSPAN32, TSPAN6, TTC4, TTLL1, TTLL12, TUBB, TUBB4B, TUSC2, TXK, TYK2, TYRO3, TYROBP, UBASH3A, UBD, UBE2K, UBE2N, UFD1, ULBP1, ULBP2, ULBP3, UNC13D, UNC93B1, UNG, USP14, USP15, USP17L2, USP18, VAMP2, VAMP3, VAMP7, VAMP8, VAV1, VAV2, VAV3, VGF, VIM, VNN1, VPREB1, VPREB3, VPS26B, VSIG4, VSIR, VTCN1, VTN, WAS, WDFY1, WFDC10A, WFDC10B, WFDC11, WFDC12, WFDC13, WFDC2, WFDC3, WFDC5, WFDC9, WIPI2, WNK1, WNT5A, WRNIP1, XBP1, XCL1, XCL2, XCR1, XIAP, XRCC5, XRCC6, YES1, YTHDF2, YTHDF3, ZAP70, ZBP1, ZBTB1, ZBTB7B, ZC3H12A, ZC3HAV1, ZCCHC3, ZDHHC1, ZDHHC11, ZDHHC5, ZFPM1, ZG16, ZMPSTE24, ZMYND11, ZNF175, ZNF683, ZP3, ZP4, ZYX
Column: 42003_2022_3722_MOESM11_ESM.xlsx-Immune_Response-Gene_symbol
Caption: closer in the protein-protein interaction network (P = 0.011 and 0.020, respectively, Supplementary Data **9**)  Supplementary Data 9

Genes (59): BRD2, CEP350, CEP68, CLCC1, COLGALT1, COQ8B, CSNK2A2, DCAKD, DDX10, DPH5, ELOC, ERGIC1, ETFA, EXOSC3, FBXL12, FKBP10, FOXRED2, GFER, GNB1, GRPEL1, HMOX1, IL17RA, LMAN2, MAP7D1, MEPCE, MOV10, MTCH1, NARS2, NEU1, NGLY1, NLRX1, PIGO, PLOD2, POLA2, POR, PRIM1, PRIM2, PTBP2, RBM28, RBM41, RRP9, SCARB1, SEPSECS, SIGMAR1, SIRT5, SLC30A9, SLU7, SUN2, TIMM9, TLE1, TLE3, TMEM39B, TUBGCP2, TYSND1, UGGT2, USP54, VPS11, VPS39, WASHC4
Column: 42003_2022_3722_MOESM10_ESM.xlsx-Supplementary_Data_8-Baboon_gene_name
Caption: pandemic has resulted in hundreds of millions of infections with millions of those being fatal3**8**  Supplementary Data 8

Genes (61): AGPS, ATP13A3, BRD2, CEP350, CEP68, CLCC1, COLGALT1, COQ8B, CSNK2A2, DCAKD, DDX10, DPH5, ELOC, ERGIC1, ETFA, EXOSC3, FBXL12, FKBP10, FOXRED2, GFER, GNB1, GRPEL1, HMOX1, IL17RA, LMAN2, MAP7D1, MEPCE, MOV10, MTCH1, NARS2, NEU1, NGLY1, NLRX1, PIGO, PLOD2, POLA2, POR, PRIM1, PRIM2, PTBP2, RBM28, RBM41, RRP9, SCARB1, SEPSECS, SIGMAR1, SIRT5, SLC30A9, SLU7, SUN2, TIMM9, TLE1, TLE3, TMEM39B, TUBGCP2, TYSND1, UGGT2, USP54, VPS11, VPS39, WASHC4
Column: 42003_2022_3722_MOESM10_ESM.xlsx-Supplementary_Data_8-Human_gene_stable_ID; 42003_2022_3722_MOESM10_ESM.xlsx-Supplementary_Data_8-Human_gene_name
Caption: pandemic has resulted in hundreds of millions of infections with millions of those being fatal3**8**  Supplementary Data 8

Paper: PMC9334736
